Gene lists read by software from the paper's tables and supplementary files (Rummagene). Names were converted to human gene symbols, whatever the organism studied; row order is not kept.

Genes (252): ADAM8, AIM2, AKIRIN2, ALPK1, ANKRD17, AP1G1, AP3B1, BCL10, BTK, CADM1, CARD9, CASP1, CASP6, CAV1, CCL5, CD14, CD160, CD1D, CD226, CD300LF, CD40, CGAS, CLEC4E, CLEC6A, CLEC7A, CLNK, CLPB, COLEC10, COLEC11, COLEC12, CREBBP, CRTAM, CTSS, CYBA, CYLD, DDX3X, DDX60, DHX58, DHX9, EP300, EPG5, EREG, F2RL1, FADD, FCN1, FCN2, FCN3, FFAR2, FLOT1, FPR2, FYN, GBP2, GBP5, HAVCR2, HCK, HEXIM1, HLA-E, HLA-F, HLA-G, HMGB1, HMGB2, HPX, HSP90AA1, HSPA1A, HSPA1B, HSPD1, IFI16, IFI35, IFIH1, IFNB1, IFNK, IKBKB, IKBKE, IL12A, IL12B, IL18RAP, IL21, INAVA, IPO5, IRAK1, IRAK2, IRAK3, IRAK4, IRF3, IRF7, IRGM, ITCH, KAT5, KIR2DL4, KLRC1, KLRC2, KLRC3, KLRC4, KLRD1, KLRK1, LACC1, LAG3, LAMP1, LBP, LILRA2, LRRC19, LSM14A, LTF, LY96, LYN, MAP2K6, MAP3K7, MAPKAPK2, MAPKAPK3, MASP1, MASP2, MATR3, MAVS, MBL2, MED1, MEFV, MFHAS1, MMP12, MNDA, MYD88, NAGLU, NAIP, NCR3, NECTIN2, NFKBIA, NFKBIZ, NINJ1, NLRC4, NLRC5, NLRP1, NLRP3, NMI, NOD1, NOD2, NONO, NR1H3, NR1H4, OAS1, OAS3, OASL, OTULIN, PAK1, PAK2, PAK3, PARP9, PELI1, PHB2, PIK3AP1, PJA2, PLA2G5, PLCG2, PLSCR1, POLR3B, POLR3C, POLR3D, POLR3F, POLR3G, PQBP1, PRKCE, PRKDC, PSPC1, PTPN22, PUM1, PUM2, PVR, PYCARD, PYHIN1, RAB11FIP2, RAET1E, RAET1G, RASGRP1, RBM14, RBM47, REG3G, RELA, RFTN1, RIGI, RIOK3, RIPK2, RNF135, RNF185, RPS19, RPS6KA3, RSAD2, RTN4, S100A14, SCIMP, SFPQ, SH2D1A, SH2D1B, SIN3A, SLAMF6, SLC15A3, SLC15A4, SLC46A2, SPI1, SRC, STAT5B, STING1, SYK, TBK1, TICAM1, TICAM2, TIFA, TIRAP, TLR1, TLR10, TLR2, TLR3, TLR4, TLR5, TLR6, TLR7, TLR8, TLR9, TMEM126A, TNF, TNFAIP3, TNIP1, TNIP2, TNIP3, TOMM70, TRAF3, TRAF6, TREML4, TRIL, TRIM15, TRIM25, TRIM3, TRIM41, TRIM5, TRIM56, TRIM6, TRIM62, TXK, TYROBP, UBE2K, UNC93B1, USP15, USP17L2, USP27X, USP29, VAV1, WDFY1, WNT5A, XRCC5, XRCC6, ZBP1, ZC3HAV1, ZCCHC3, ZDHHC5, ZNFX1
Column: GTC-30-0-s001.xlsx-Supplementary_Table_S2-Supplementary_Table_S2_FPKM_values_of_innate_immune_response_genes

Paper: PMC11744038
